Paper: PMC6642617
Gene lists read by software from the paper's tables and supplementary files (Rummagene). Names were converted to human gene symbols, whatever the organism studied; row order is not kept.

Column: FNR-63-1444.nxml--Gene
Caption: study were designed using Primer 5.0 software, and the detail information was listed in **Table 2**  Primers used in this studyβ-actinGPR40GPR41GPR43GPR84GPR119GPR120ACCFASACOFABPSREBP-1SREBP-1cTGHATGL
Genes (10): CES1, FAS, FFAR1, FFAR2, FFAR3, FFAR4, GPR119, GPR84, KLK15, PNPLA2
